Paper: PMC9849454
Source: Rummagene, which extracts columns of genes from supplementary tables. Genes are given as human symbols even where the study used another organism, and not in the table's order.

Column: 41467_2023_35914_MOESM4_ESM.xlsx-PNO1-Gene_Name
Caption: pre-40S ribosomal complexes during KSHV infection, we first established stable cell lines of TREx BCBL**1**  Supplementary Data 1
Genes (97): AMER1, ASCC2, BUD23, BYSL, C4BPA, CHERP, CSNK1D, CT45A1, DHX37, DNAJA2, EMG1, ESCO1, FAU, FTSJ3, HNRNPM, HNRNPUL1, KPNA3, KPNA4, LARP1, LRRC59, LTV1, MTDH, MTRES1, NAT10, NMD3, NOB1, NOC4L, NOP14, NRP1, PABPC1, PARN, PLOD3, PNO1, POP1, PRMT5, RACK1, RAVER1, RBM17, RIOK2, RIOK3, RPL10A, RPL12, RPL13A, RPL15, RPL17-C18orf32, RPL18, RPL23A, RPL28, RPL3, RPL32, RPL35A, RPL4, RPL5, RPL6, RPL7, RPL7A, RPL9, RPLP0, RPS10, RPS11, RPS12, RPS13, RPS14, RPS15, RPS15A, RPS16, RPS17, RPS18, RPS19, RPS2, RPS20, RPS21, RPS23, RPS24, RPS25, RPS27, RPS27A, RPS27L, RPS28, RPS3, RPS3A, RPS4X, RPS5, RPS6, RPS7, RPS8, RPS9, RPSA, RRP12, TOP1, TRIM41, TRMT112, TSPOAP1, TSR1, U2SURP, UTP14A, ZNF66

Column: 41467_2023_35914_MOESM4_ESM.xlsx-LTV1-Gene_Name
Caption: pre-40S ribosomal complexes during KSHV infection, we first established stable cell lines of TREx BCBL**1**  Supplementary Data 1
Genes (92): ACACA, ARGLU1, ARL6IP4, ARRB2, ASPM, ATXN2L, BYSL, CCT2, CCT3, CCT4, CCT5, CCT6A, CCT7, CCT8, CHERP, CLINT1, CWF19L2, EMG1, FAM111A, FAU, FRG1, FTSJ3, HCK, HMGA1, HSPA5, IRF4, KRT4, LRRC59, LTV1, LUC7L2, MAP7D2, MCCC1, MRTO4, NFAT5, NOB1, NOP14, PARN, PC, PCMT1, PML, PNO1, PPIB, RACK1, RAVER1, RBM17, RBM39, RCC2, RIOK2, RP9, RPL18, RPL22, RPL30, RPS11, RPS12, RPS13, RPS14, RPS15, RPS15A, RPS16, RPS17, RPS18, RPS19, RPS2, RPS20, RPS23, RPS24, RPS25, RPS27, RPS28, RPS3, RPS3A, RPS4X, RPS5, RPS6, RPS7, RPS8, RPS9, RPSA, RRP12, SLC25A3, SLC25A5, SLC25A6, SNRNP27, TAF2, TCP1, THYN1, TOP1, TRAF3IP2, TSR1, U2SURP, UTP14A, VAPA

Column: 41467_2023_35914_MOESM4_ESM.xlsx-DIMT1-Gene_name
Caption: pre-40S ribosomal complexes during KSHV infection, we first established stable cell lines of TREx BCBL**1**  Supplementary Data 1
Genes (115): ACACA, ASCC2, BMS1, C19orf53, CHERP, DIMT1, EEF2, EIF3CL, EPB41L2, FAM32A, FAU, FRG1, H2BC18, HADHA, HADHB, HNRNPM, HSPA8, IGF2BP1, IGF2BP3, JSRP1, KPNA3, LARP1, LRRC59, MOGS, MTDH, NDUFA9, PABPC1, PABPC4, PKM, PNMA5, PPM1G, PRRC2C, PTDSS1, RACK1, RAVER1, RCL1, RCN2, RPL10, RPL10A, RPL11, RPL12, RPL13, RPL13A, RPL14, RPL15, RPL17-C18orf32, RPL18, RPL18A, RPL19, RPL21, RPL23, RPL23A, RPL24, RPL26, RPL27, RPL27A, RPL28, RPL3, RPL30, RPL31, RPL32, RPL34, RPL35, RPL35A, RPL36, RPL37, RPL37A, RPL4, RPL5, RPL6, RPL7, RPL7A, RPL8, RPL9, RPLP0, RPLP1, RPLP2, RPS10, RPS11, RPS12, RPS13, RPS14, RPS15, RPS15A, RPS16, RPS17, RPS18, RPS19, RPS2, RPS20, RPS23, RPS24, RPS25, RPS27, RPS28, RPS3, RPS3A, RPS4X, RPS5, RPS6, RPS7, RPS8, RPS9, RPSA, RRBP1, SDC1, SEC61A1, SET, TBL2, THEM4, TUBA1B, TUBB, VAPA, YBX1, ZNF66

Column: 41467_2023_35914_MOESM4_ESM.xlsx-TSR1-Gene_name
Caption: pre-40S ribosomal complexes during KSHV infection, we first established stable cell lines of TREx BCBL**1**  Supplementary Data 1
Genes (116): ACACA, ANXA2, APEX1, ARRB2, ATXN2L, BYSL, C19orf53, C1QBP, CACYBP, CHERP, CRIPT, CSNK2A1, CSNK2B, DOCK7, EIF1AX, FAM32A, FAU, FEN1, FKBP2, FKBP3, H2BC18, H3C1, H4C11, HLA-A, HMGB1, HMGB2, KLHL26, KRT17, LTV1, LUC7L3, MACROD1, MANF, MESD, METAP2, NACA, NAP1L4, NOB1, NOC4L, NOP14, PA2G4, PABPC1, PCBP1, PCMT1, PDAP1, PHF6, PIN4, PNO1, PRPF38A, RACK1, RAVER1, RCC2, RIOK2, RPL10, RPL10A, RPL12, RPL13, RPL13A, RPL14, RPL18A, RPL21, RPL23A, RPL24, RPL26, RPL27, RPL31, RPL32, RPL34, RPL35, RPL36, RPL37, RPL37A, RPL4, RPL6, RPL7, RPL7A, RPL8, RPLP0, RPLP2, RPS10, RPS11, RPS12, RPS13, RPS14, RPS15, RPS15A, RPS16, RPS17, RPS18, RPS19, RPS2, RPS20, RPS23, RPS24, RPS25, RPS27, RPS3, RPS3A, RPS4X, RPS5, RPS6, RPS7, RPS8, RPS9, RPSA, RRP12, SBDS, SRP9, SRSF3, STIM1, TCEA1, TCOF1, THEM4, TMA7, TSR1, TUBA1B, TUBB

Column: 41467_2023_35914_MOESM7_ESM.xlsx-Fig_4d-Fig_4d_Abundance_of_small_subunit_ribosomal_proteins_in_GFP-ORF11_pulldowns_ranked_as_fold_change_over_GFP_background
Genes (30): RACK1, RPS10, RPS11, RPS12, RPS13, RPS14, RPS15, RPS16, RPS17, RPS18, RPS19, RPS2, RPS20, RPS21, RPS23, RPS24, RPS25, RPS26, RPS27, RPS28, RPS29, RPS3, RPS3A, RPS4X, RPS5, RPS6, RPS7, RPS8, RPS9, RPSA

Column: 41467_2023_35914_MOESM5_ESM.xlsx-Rep1-Gene_Name; 41467_2023_35914_MOESM5_ESM.xlsx-Rep3-Gene_Name; 41467_2023_35914_MOESM5_ESM.xlsx-Analysis-Gene_Name
Caption: GFP-ORF11 compared to a control GFP pulldown were analysed by quantitative proteomics. Of the 1**2**  Supplementary Data 2
Genes (123): ASCC3, CCT3, CCT4, CCT6A, CCT7, CCT8, CTNNBL1, DAP3, DDX6, DECR1, EIF2S1, EIF3B, EIF3CL, EIF3E, EIF3F, EIF3L, EIF3M, FARSA, FAU, FTSJ3, GNL2, ILF2, ILF3, JSRP1, KPNA3, KPNA4, KTN1, LARP1, LRRC59, LSG1, MRPS22, MRPS27, MRPS5, MTDH, MYCBP2, NAP1L1, NUCLEOLIN, PA2G4, PABPC1, PABPC4, PGAM5, PNMA5, PNO1, POP1, RACK1, RNF213, RPL10, RPL10A, RPL11, RPL12, RPL13, RPL13A, RPL14, RPL15, RPL17, RPL18, RPL19, RPL21, RPL22, RPL23, RPL23A, RPL26, RPL27, RPL27A, RPL28, RPL29, RPL3, RPL30, RPL32, RPL34, RPL35, RPL35A, RPL36, RPL36A, RPL37, RPL37A, RPL38, RPL4, RPL5, RPL6, RPL7, RPL7A, RPL8, RPL9, RPLP0, RPLP1, RPLP2, RPS10, RPS11, RPS12, RPS13, RPS14, RPS15, RPS15A, RPS16, RPS18, RPS19, RPS2, RPS20, RPS23, RPS24, RPS25, RPS26, RPS3, RPS3A, RPS4X, RPS5, RPS6, RPS7, RPS8, RPS9, RPSA, RRBP1, RUVBL1, SART3, SERBP1, SET, SRP68, TCP1, TMA16, TSR1, YBX1, ZNF622

Column: 41467_2023_35914_MOESM5_ESM.xlsx-Rep2-Gene_Name
Caption: GFP-ORF11 compared to a control GFP pulldown were analysed by quantitative proteomics. Of the 1**2**  Supplementary Data 2
Genes (121): ASCC3, CCT3, CCT4, CCT6A, CCT7, CCT8, CTNNBL1, DAP3, DDX6, DECR1, EIF2S1, EIF3B, EIF3CL, EIF3E, EIF3F, EIF3L, EIF3M, FARSA, FAU, FTSJ3, GNL2, ILF2, ILF3, JSRP1, KPNA3, KPNA4, KTN1, LARP1, LRRC59, LSG1, MRPS22, MRPS27, MRPS5, MTDH, MYCBP2, NAP1L1, NUCLEOLIN, PA2G4, PABPC1, PABPC4, PGAM5, PNMA5, PNO1, POP1, RACK1, RNF213, RPL10, RPL10A, RPL11, RPL12, RPL13, RPL13A, RPL14, RPL15, RPL17, RPL19, RPL21, RPL22, RPL23, RPL23A, RPL26, RPL27, RPL27A, RPL28, RPL29, RPL3, RPL30, RPL32, RPL34, RPL35, RPL35A, RPL36, RPL36A, RPL37, RPL37A, RPL38, RPL4, RPL5, RPL6, RPL7, RPL7A, RPL8, RPL9, RPLP0, RPLP1, RPLP2, RPS10, RPS11, RPS12, RPS13, RPS14, RPS15, RPS16, RPS18, RPS19, RPS2, RPS20, RPS23, RPS24, RPS25, RPS26, RPS3, RPS3A, RPS4X, RPS5, RPS6, RPS7, RPS8, RPS9, RPSA, RRBP1, RUVBL1, SART3, SERBP1, SET, SRP68, TCP1, TMA16, TSR1, YBX1, ZNF622
